Paper: PMC7550293
Source: Rummagene, which extracts columns of genes from supplementary tables. Genes are given as human symbols even where the study used another organism, and not in the table's order.

Column: 43440_2020_Article_139.nxml--Transporter
Genes (23): ABCB1, ABCC1, ABCC2, ABCC3, ABCC4, ABCG2, SLC10A2, SLC15A1, SLC16A1, SLC22A1, SLC22A2, SLC22A3, SLC22A4, SLC22A5, SLC22A6, SLC22A7, SLC22A8, SLC28A2, SLC29A1, SLC29A2, SLC51A, SLC51B, SLCO2B1
